Source: Rummagene, which extracts columns of genes from supplementary tables. Genes are given as human symbols even where the study used another organism, and not in the table's order.

Genes (303): SULT4A1, STEAP1, RPN2, CD274, SPINK9, SLC45A2, B3GALNT1, CENPI, GTF2IRD2, PCED1A, CNTRL, EXOSC6, ITGB1, HACD2, TXNRD1, PGLYRP4, ELOC, SELENOK, RPL22, ERG, IFI16, ABI3, FABP5, GSAP, PYCR3, ITGB3, ADGRL2, WASHC1, STN1, TRIM34, RIPOR3, MAPK3, UIMC1, SERPINB8, RSPH14, BCAT2, PAPPA, IDI1, RETREG1, DNAJC25, TLR6, ADSS2, PRODH, C4A, CFAP46, SERPINE2, LPAR3, FOXO1, SLC5A2, MKI67, SPCS1, HDHD5, LIFR, FOLH1, S100G, SULT1E1, C22orf23, INPPL1, MYH6, GALNT15, TNFRSF1B, VCAN, ICAM2, ARMH4, SEC22B, CRAMP1, SIGLEC12, PDLIM5, CYSLTR2, SCHIP1, ZNF322, LY96, TLE1, YIPF5, LRRC70, GSTP1, ADGRL1, PCK2, GSTT1, RGCC, SLC44A2, FABP3, CNGA1, CRACR2B, NR1H2, DNAJC3, MTFR2, CAPN15, UQCR10, SMAP2, ACSL1, FCMR, SOCS6, B3GLCT, S100A12, ZNF544, EIPR1, SREBF2, HACD4, RXFP1, MMP13, ACYP1, OPRL1, MINDY4, CELSR1, PGLYRP1, MSLN, WDR97, MSMO1, GFPT1, HGH1, PAXBP1, SELENOP, SMAD3, ITGB2, ZBP1, ACKR3, TPT1, FUOM, STK26, MMP21, GNGT2, NTRK3, TNFSF10, MT1A, LRRC37A, CD40, SGK3, ZRANB2, AKR1E2, MFSD6, GPX4, CCL2, SMARCA5, MTERF4, ACBD3, NTMT1, ARAF, CIMIP1, XIAP, LPAR2, SULT1C4, GLB1L2, SGMS1, ACLY, HSPD1, HDGFL2, AKT2, CCL23, SIGLEC10, ISY1, PPP1R1B, FAM234A, GSE1, CIRBP, SLC2A1, NCOA3, NABP1, GRAMD2B, SLC23A1, MTARC2, ELOB, BORCS8, ADAP1, AGMO, GOLPH3, ROCK2, DGAT1, GALNT17, COPS9, CRIP1, MYH14, ESR1, GATM, HASPIN, NOS1, RTL6, TP53, SPDL1, WT1, XDH, PPP1R12A, SLC38A2, LIPE, SHTN1, SEC62, NOD1, MT2A, SLC1A1, KNG1, DHX16, KCNN4, EDNRB, CLEC20A, SLC5A3, GATD1, CALCR, ADGRA1, DYNLL1, SERPINE1, NIPSNAP3A, ABHD16A, ADGRF5, C12orf57, UNC5B, P4HA1, IFITM2, ZFTRAF1, CENPU, RSPH10B, BEX3, PROS1, ECI2, KCNB1, FAS, DMTN, IFI30, ICE1, PLIN3, DHX58, MAPK9, CKB, ZNF696, AIRIM, P3H2, KBTBD6, CTTNBP2, ACTA1, CFAP45, PPIA, TKFC, ST3GAL1, RTN4R, ZNF280B, NUDT14, TMEM14C, KCNN3, SLC23A2, DHRS4, PTGR1, NOS1AP, PIMREG, WNK1, SLC9A4, PTTG1, NAMPT, NAPRT, EDF1, SLC5A1, TEK, CLEC18A, TGFBR1, WAPL, PLEKHD1, UGT3A1, MT-CYB, ECI1, NSUN6, MSRB1, DNAAF5, ORC2, AADAC, CYP2S1, ADGRL4, MRE11, PTBP3, METTL27, ABCG2, CFAP97, EIF2S3, TOGARAM2, KLF7, IFNAR1, GJA1, SBK2, SELENOO, HSD17B11, MZT2B, CCT3, MUC16, AIMP1, HCST, JADE2, BIRC2, C2CD4A, TWIST1, AMY2B, C1orf35, NEMP2, STING1, HMMR, AMH, BAAT, PRRT2, TBCB, LAMB2, CASP4, PLA2G6, TEDC1, RIOX2, RHOT2, PPP1R14A, SCAF11
Column: 12864_2018_4855_MOESM2_ESM.xlsx-Complete-Synonyms

Genes (39): SERPINB2, FXYD2, NPY, FGF18, PROX1, S100A8, HBE1, COCH, SERPINB11, OSTN, SCN3A, LGR5, S100A9, TRPV3, FXYD4, TCN1, MUC5AC, S100A7, S100A12, CHI3L1, SEMA3D, MT1A, LAMA3, RGS4, DEFB1, CHL1, CDH17, DMBT1, MMRN1, TRPV6, SOSTDC1, SLC24A4, SERPINB7, OAS1, GPR83, SNCA, ACOD1, CYP26A1, NXNL2
Column: 12864_2018_4855_MOESM4_ESM.docx-0-Ssc-Symbol
Caption: for each cell type and complete endometrial tissue were compared (Fig. 5, Additional file **4**)  Table S4. Top 10 differentially expressed genes in luminal epithelium (LE), glandular epithelium (GE), and stromal cells (S). (DOCX 20 kb)

Genes (40): OSTN, CHI3L1, NPY, S100A12, COCH, MUC5AC, CDH17, CYP26A1, RGS4, DEFB1, SOSTDC1, SNCA, S100A7, OAS1, NXNL2, DMBT1, SERPINB7, HBE1, TCN1, GPR83, SCN3A, SERPINB11, FXYD2, S100A9, LAMA3, TRPV3, MT1A, FGF18, PROX1, SEMA3D, ACOD1, MMRN1, TRPV6, FXYD4, SERPINB2, LGR5, CHL1, CYP4F22, SLC24A4, S100A8
Column: 12864_2018_4855_MOESM4_ESM.docx-0-Hsa-Symbol

Paper: PMC6000939 (part 3 of 3)
